Paper: PMC8473175
Source: Rummagene, which extracts columns of genes from supplementary tables. Genes are given as human symbols even where the study used another organism, and not in the table's order.

Column: sensors-21-06048.nxml--Ci
Caption: **Table 9**  The first iteration, and its output indicates the components that are at level oneC1C2C3C4C5C6C7C8C9C10C11C12C13C14C15
Genes (10): C12orf57, SUPT20H, C6, C9, C2, PLAC8, C4A, C3, C7, C5
